Paper: PMC9327257
Gene lists read by software from the paper's tables and supplementary files (Rummagene). Names were converted to human gene symbols, whatever the organism studied; row order is not kept.

Column: 12863_2022_Article_1076.nxml--Gene
Caption: prognosis-related immune genes were identified. Finally, 6 prognosis-related immune genes, including LCN1, PAEP, LBP, PLCG**2**  Results of the univariate Cox regression analysisLCN1PAEPLBPPLCG2INHBEIL20RB
Genes (6): PLCG2, LBP, IL20RB, INHBE, PAEP, LCN1
